Paper: PMC9520355
Gene lists read by software from the paper's tables and supplementary files (Rummagene). Names were converted to human gene symbols, whatever the organism studied; row order is not kept.

Column: fgene-13-951829.nxml--Disrupted_gene
Caption: fetal DNA testing in each subject. Two fetuses were found abnormality by ultrasonography screening (**Table 1**)  Prenatal findings and the parents’ decision after genetic counseling based on the genetic tests in 21 casesVPS4TERF2SMIMI14PDCLCACNA1EGOLGA1ANKRD31STARD7KDM5A-PPFIBP1 fusionSPHK1USPTBRG4
Genes (9): GOLGA1, PDCL, STARD7, VPS4A, ANKRD31, TERF2, SPHK1, CACNA1E, FASTKD4
